Gene lists read by software from the paper's tables and supplementary files (Rummagene). Names were converted to human gene symbols, whatever the organism studied; row order is not kept.

Genes (16): ATP8A2, DNAH6, FHIT, FMO4, HYKK, IQCK, KRT2, MMP24OS, PDE3B, REG4, RNF144A, STAP1, ZCCHC14, ZCWPW1, ZNF780B, ZNF879
Column: 12935_2025_3917_MOESM6_ESM.xls-MR-4980-MR_analysis_results_of_ieu-b-4980

Genes (14): BBS1, CBY1, CENPV, CISH, FMO4, HYKK, IL23A, RBM11, RBM43, RGS10, RLN1, RLN2, RNF175, RPL22
Column: 12935_2025_3917_MOESM6_ESM.xls-MR-5086-MR_analysis_results_of_ieu-b-5086

Genes (243): ABLIM1, ACSM3, ADD2, AEBP1, AFAP1, AK5, AKTIP, ALDH5A1, ALS2CL, AMIGO2, ANKRD55, APBA2, ATP10A, AXIN2, BACH2, BAG3, BCAS4, BCL9, BEND5, BTG1, C12orf57, C14orf132, C20orf204, CBR3, CCR7, CD248, CDCA7L, CDK5R1, CELA1, CENPV, CEP41, CHD7, CHI3L2, CHMP7, CLDN5, CMTM8, CNN3, COL18A1, CPA5, CRLF3, CTSF, DACT1, DBNDD1, DCHS1, DET1, DEXI, DHRS3, DNAH6, DRC4, DSC1, DSEL, EDAR, EFCAB13, EPHA1, EPHX2, F2RL1, FAM153A, FAM171A1, FAM184A, FAM216A, FBLN5, FBXO2, FBXO32, FHIT, FMO4, FN3K, GAL3ST4, GALNT12, GAMT, GIMAP5, GIMAP7, GLS2, GP5, GPA33, GSTM2, GSTM3, HEMGN, HIP1R, HOXB2, HSBP1L1, HSD17B14, HSF2, ID3, IFT140, IFT38, IGF1R, IL23A, IL6ST, IMPDH2, IRS1, KANK1, KCNQ5, KLHL3, KNOP1, KRT72, KRT73, LAMC3, LAPTM4B, LBH, LDLRAP1, LEF1, LGALS3BP, LIMS2, LMLN, LRRN3, LTA, MADCAM1, MAGEF1, MAL, MAML2, MAN1C1, MEST, MICU3, MINDY1, MLLT3, MT3, MTUS1, MZT2A, NAA16, NBL1, NDFIP1, NDRG2, NELL2, NLRP6, NMNAT3, NOSIP, NRCAM, NT5C3B, NT5E, NUCB2, NUDT12, OBSCN, OXNAD1, PAQR8, PASK, PCED1B, PCSK1N, PDE7A, PDE9A, PDK1, PFN2, PHGDH, PHOSPHO2, PIK3IP1, PITPNM2, PKIA, PLD6, PLEKHB1, PLLP, PLXDC1, PMEPA1, PNPLA7, PODXL2, PRKAR1B, PRKCA, PTGR2, PTPDC1, PTPRK, RASA4B, RASGRF2, RBM11, RBM43, REM2, RGCC, RGMB, RGS10, RHPN1, RIC3, RLN2, RNF144A, RNF157, RNF175, RNF212, ROBO3, RPIA, RPL12, RPL17, RPL30, RPL32, RPS12, RPS14, RPS23, RPS26, RPS3A, SARDH, SATB1, SELL, SERPINE2, SESN1, SESN3, SFXN2, SH3YL1, SLC16A10, SLC22A17, SLC2A11, SLC8B1, SNPH, SORCS3, SPACA6, SPINK2, SSBP2, STAP1, SUSD3, SYCE1L, TBXA2R, TCEA3, TFAP4, TLE2, TM7SF2, TMEM204, TMEM45B, TOP1MT, TRABD2A, TSGA10, TSHZ2, TTC9, TXK, UFSP1, USP44, USP53, VSIG10, WDR5B, WNT7A, ZFP69B, ZIK1, ZNF154, ZNF232, ZNF253, ZNF257, ZNF274, ZNF302, ZNF347, ZNF397, ZNF439, ZNF502, ZNF550, ZNF606, ZNF671, ZNF677, ZNF681, ZNF773, ZNF780B, ZSCAN18
Column: 12935_2025_3917_MOESM6_ESM.xls-Heterogeneity-4980-Unnamed_3; 12935_2025_3917_MOESM6_ESM.xls-Pleiotropy-4980-Unnamed_3; 12935_2025_3917_MOESM6_ESM.xls-Heterogeneity-5086-Unnamed_3; 12935_2025_3917_MOESM6_ESM.xls-Pleiotropy-5086-Unnamed_3

Paper: PMC12302463
